Gene lists read by software from the paper's tables and supplementary files (Rummagene). Names were converted to human gene symbols, whatever the organism studied; row order is not kept.

Genes (218): APC, TRIP13, HNF1A, MET, SDHB, FLCN, GALNT12, ERCC4, CEBPA, ABRAXAS1, BARD1, MSH6, NRAS, TMEM127, PSMB6, ANKRD26, KITLG, FANCI, ELP1, RAF1, DLST, RECQL, CHEK1, EPAS1, NTHL1, CDK4, NF1, RAD54L, FANCB, SDHAF2, PDGFB, RAD51B, PIK3CA, SMARCA4, NSUN2, MBD4, CHEK2, GALNT14, EZH2, POLE, MEN1, SAMD9L, HRAS, TINF2, MAD2L2, ERCC1, CBL, MRE11, ATP12A, UBE2T, GPC3, KLLN, SRP72, PMS1, XPC, SEC23B, RPS20, MUTYH, SMARCB1, XRCC2, EXT1, RRAS, FAM111B, DDX41, HABP2, ATP4A, CDH1, SPRED1, FH, FANCA, XIAP, WRN, NF2, RAD51D, CYLD, PTPN11, BRCA1, NSD1, RECQL4, BUB1B, IPMK, TERT, PTCH1, MSH2, SDHC, RNASEL, ERCC5, PRKAR1A, ERCC3, PPM1D, CDC73, RAD51C, SUFU, ETV6, SLC25A11, SOS1, GEN1, XPA, FANCF, BMPR1A, POU6F2, SBDS, CD44, KIF1B, TRIM28, DIS3L2, TSC2, LZTR1, PTCH2, AR, CD70, CDKN1C, TGFBR2, VHL, BRIP1, GDNF, FANCG, CEP57, IKZF1, GATA2, CTNNA1, PHOX2B, SDHD, IDH1, GREM1, RASA2, GPR161, SMARCA2, FAS, EXT2, MC1R, SMAD4, RHBDF2, TERF2IP, DNAJC21, BUB1, ALK, NBN, EPCAM, AIP, MITF, KRAS, XRCC3, PAX5, ATRIP, POLH, CDKN2A, ERCC2, SLX4, BRAF, TSC1, FANCE, RFWD3, FANCC, POT1, MLH1, PDGFRA, RNF139, AKT1, EFL1, MAX, BRCA2, DKC1, RUNX1, ATR, CDKN2B, KIT, ESR1, RABL3, PRF1, HOXB13, RB1, REST, PTEN, RAD50, HAVCR2, SAMD9, PMS2, RASAL1, WT1, MSH3, EXO1, MSR1, RIT1, FANCM, EGFR, MAP2K1, PRSS1, CDKN1B, MAP2K2, SHOC2, TP53, FANCL, DICER1, GPR101, POLD1, RAD51, CASR, SDHA, DDB2, ELANE, RET, FANCD2, HNF1B, MLH3, ATM, BAP1, RNF43, AXIN2, STK11, PALB2, BLM, ACVRL1, RINT1, SMARCE1, ACD, PRCC, SOS2
Column: pone.0356762.s004.xlsx-Tier1_Clinical-Gene_Symbol

Genes (593): MEF2B, SOX10, SSX4, PREX2, CARD11, CTLA4, IL10, NOTCH2, ELL, PRKCB, PAK2, NHP2, LATS2, DCUN1D1, MTOR, SESN1, AKT3, NUTM2B, CLTCL1, QKI, BTG2, ARID2, HSP90AB1, BBC3, BABAM1, PMAIP1, TET2, WRAP53, CDK6, FGF10, CHD2, H1-3, SPINK1, KLHL6, POLQ, COL1A1, ARHGAP35, HDAC4, PIK3C2G, TCF7L2, U2AF1, TRAF3, CCND1, SOX2, NSD2, FGF4, IFNGR1, SLIT2, ACVR1, FAT1, CDK8, DNMT3A, ARFRP1, LEF1, INSR, PPP2R1A, CRKL, TCL1A, ABL1, PRDM1, CD79B, SCG5, CCNQ, RAD52, MAPK1, TYK2, DDIT3, JAK3, NTRK2, SNCAIP, ATRX, KMT5A, IGF1, NCSTN, GID4, FLT3, H2AC11, H3-3A, EGLN2, NCOR2, INHA, NUTM1, SETDB1, ETV5, BTG1, RYBP, H2BC12, PDPK1, RICTOR, BCL2L2, PPP6C, PAK3, HSD3B1, RHOA, GNA11, BRD4, IRF8, FGF14, SETD2, USP9X, TCF12, SOX9, AXIN1, VGLL2, DNMT3B, CALR, CASP8, BCOR, E2F3, B2M, XBP1, ZFP36L1, NFE2L2, ARHGEF12, SRSF2, ROS1, IRAK1, MAP2K4, ELF4, MECOM, NKX2-1, DEK, IRF4, EPHA7, ZNF703, UBR5, TRAF7, LMO1, AURKB, RBM10, MLLT3, H2BC11, CD58, CUL3, FUBP1, JAK2, HGF, GFI1, SPOP, GNAQ, SESN3, H3-5, H3C14, TEC, PDCD1LG2, GCM2, MYOD1, IL7R, MAPKAP1, PGR, PTPN2, PBRM1, CNOT3, PRKN, MAF, EBF1, FYN, IKBKE, KNSTRN, BCL2L11, PPP4R2, NCOA2, MGA, MSI2, ITK, BTK, HSP90AA1, PRKACA, MYB, FUS, NSD3, PIK3C3, DNMT1, FOXO4, STK40, DOT1L, ERBB4, MPL, CD22, PAX7, FLI1, IRF2, ZC3H7B, JUN, NOTCH4, LEUTX, PDGFRB, LYN, IGF2, H2AC17, TFEB, KMT2A, TCF3, CRLF2, CTCF, LMO2, CDC42, EPHB1, HIF1A, CUX1, CYSLTR2, FOXA1, FGF6, PIK3R3, CXCR4, H2AC16, ZRSR2, TSHR, UPF1, P2RY8, SMYD3, BCORL1, PCBP1, MLLT10, PRKDC, AXL, NFIX, NKX3-1, PRDM14, PNRC1, COL6A3, MYD88, TEK, GNB1, CYP2C8, CLTC, CSF1R, NOTCH3, BCL7A, PRSS8, DUSP4, PDK1, MDM2, SSX2, PTPRD, GSK3B, PIK3CD, BCL6, NOTCH1, GABRA6, G6PC3, DROSHA, PML, RASA1, ZFHX3, TP63, TYR, CD74, NOP10, GLI1, GRM3, TOP1, JAZF1, SH2B3, MAP3K14, FGFR1, ATIC, XPO1, PDCD1, TNFRSF17, TSPAN31, CNTRL, SPTA1, CACNA1D, GNA13, EIF1AX, MAP3K1, RRAS2, WHR1, CCN6, TP53BP1, ASXL2, FGF19, RANBP2, DNAJB1, FAT3, CARM1, CENPA, FGF23, DUSP22, EIF4E, SRP54, TNFRSF14, CD274, SUZ12, SMAD2, CIITA, IDH2, BCL11B, WWTR1, ARID1B, STAT6, PHF6, KDM6A, ERG, PRKCD, ANKRD11, MAFB, EPHA3, RAB35, JARID2, SMARCD1, GNAS, DAXX, PATZ1, RTEL1, MSI1, EIF4A2, TNFAIP3, SH2D1A, ATF1, PRKCI, MYCL, MTAP, SGK1, SESN2, H3C10, FEV, TMPRSS2, SMC3, SMC1A, MAP2, NCOA3, MYH11, DTX1, CREB3L1, MAML3, NPM1, NTRK1, DNM2, MED12, ICOSLG, CDKN1A, NEGR1, GATA4, KDR, FHIT, ACVR1B, FOXL2, CREBBP, NCOA1, KEL, TAL1, HOXA11, SOX17, COP1, AMER1, NUF2, ARID5B, RARA, IKBKB, INPPL1, H3C11, CD276, ERF, NFIB, CCNB3, KMT2B, CCNE1, IRF1, KLF4, ASXL1, GATA1, MYC, CTNNB1, HLA-B, SOCS1, TAP1, BCL3, TGFBR1, FOXO1, FGF3, MST1R, FBXW7, H3C3, RUNX1T1, DUX4, TET1, AURKA, EPHA5, RIPK1, PARN, MNX1, SPEN, ERRFI1, HMGA1, PAX3, MST1, REL, PAK1, EWSR1, DDX3X, PPARG, VPS45, CTRC, PARP1, ZBTB2, HLA-A, PTP4A1, SYK, TOP2A, CREB3L2, H2AC6, CD79A, FBXO11, HDAC7, FGFR4, MAPK3, EZH1, STAG2, YES1, ID3, ELF3, NUTM2A, HEY1, TBL1XR1, STAT5A, H3C7, FGFR3, ETNK1, USP6, IKZF3, TLX1, NAB2, ABCB1, GPS2, JAK1, TPM4, NUP214, NUP93, EMSY, CIC, RBM15, FLT4, ABL2, SSX1, RAC1, RXRA, JAGN1, KDM5A, H1-2, RHEB, MALT1, MCL1, BCL2, KMT2D, BCL10, GATA6, H2BC17, RAD21, EGLN1, IGF1R, NFKBIA, CSF1, SS18, CSF3R, CREB1, ETV4, GATA3, PTPRS, SRC, TFG, TENT5C, MYCN, CITED2, PLCG1, DIS3, HMGA2, KEAP1, TBX3, ARID1A, H3C13, SF3B1, GNA12, FRS2, KDM5C, BCL2L1, PTPRT, ARHGAP26, CDK12, CARS1, MDM4, FAN1, TRAF2, H3-3B, ALOX12B, SMO, CAMTA1, H3C6, TLX3, BCL9, MLLT1, H3C2, AFF4, H1-4, TAF15, H3C1, ASPSCR1, MDC1, LATS1, RRAGC, KMT2C, FOXP1, NR4A3, INHBA, LCK, PLK2, ERBB2, PIM1, MDH2, STAT4, MAP3K13, INPP4B, FGFR2, TRAF5, RPS6KA4, NCOR1, EGFL7, SET, PAK5, PIK3CB, TAP2, PIK3CG, PRKD1, EPHA2, CDKN2C, AKT2, H2BC5, GRIN2A, HAX1, FOXO3, EP300, H3-4, NFKB2, CSDE1, PIK3C2B, RPS6KB2, EED, YWHAE, IRS2, RAC2, VEGFA, PIK3R1, WAS, CBFB, AGO2, CSMD3, NTRK3, SETBP1, H3C8, STAT5B, NT5C2, PLCG2, HDAC1, CCND3, MAGI2, H3C4, ERBB3, SMAD3, RPS6KA3, LRP1B, NUP98, RELA, USP8, U2AF2, YAP1, TFE3, ERCC6, RPTOR, IRS1, SHQ1, BIRC3, H3C12, DDR2, TPM3, FLT1, VTCN1, TAF1, ELOC, ZNF217, KAT6A, ETV1, CBFA2T3, PIK3R2, INPP4A, CHD4, MN1, STAT3, CCND2, BCR, ARAF, PDE4D, NFATC2
Column: pone.0356762.s004.xlsx-Tier2_Expanded-Gene_Symbol

Genes (811): RINT1, KDM5C, CASP8, ARID2, KNSTRN, EPHA5, ABCB1, ESR1, GPR101, CD79A, FAS, RAD51, WAS, CEP57, DTX1, REL, SLIT2, LMO2, STAT6, GALNT14, RAC2, IFNGR1, SBDS, PDCD1, ASPSCR1, NUTM2A, FOXA1, AGO2, NFIX, H3C2, SOX2, COL1A1, ACD, WT1, GREM1, SSX1, PRSS8, CASR, USP6, SMARCA2, SCG5, H2AC17, MYCN, CD274, PIM1, TFG, SOS2, TOP1, PTPRT, AKT1, POU6F2, IL7R, RHBDF2, MAD2L2, MSR1, MAP2, CDK4, INHBA, ATM, JAK2, PRKACA, GPS2, EZH2, TNFRSF17, DOT1L, U2AF2, SMYD3, BRAF, EGLN1, HDAC4, TYR, FYN, UPF1, CCNB3, FRS2, LZTR1, GNB1, ERBB2, MYB, BUB1B, PTCH2, CSMD3, SETBP1, GNA13, STK40, WWTR1, ARHGAP35, TAP2, PMS1, EXO1, DEK, CHEK1, NOTCH2, AURKA, H2AC6, MYD88, KLLN, PARP1, TCF12, BRD4, INHA, TSC2, MET, EPHA3, CARD11, TP53, NUTM1, RPTOR, H3C8, CNOT3, NTRK3, FAN1, DCUN1D1, NUTM2B, JUN, CENPA, EBF1, MLLT3, H2BC11, BCOR, AKT2, FAM111B, JAK3, WHR1, SET, TCF3, BABAM1, SDHB, BCL10, TNFAIP3, INSR, H1-2, IRF1, FGF3, BCL2L11, SDHC, STAG2, EZH1, CRKL, RRAGC, H3C1, PML, FANCD2, H2BC5, MSH6, ATRX, MSI2, JAGN1, MAF, MDH2, DAXX, MDM4, HMGA2, RECQL, FGF4, NFKBIA, AIP, ELANE, SMARCE1, PREX2, DROSHA, PTPN2, MAML3, FGFR4, RASAL1, XPO1, KLHL6, IKZF1, VGLL2, PIK3R2, CTCF, FLT4, JAZF1, LEUTX, BCL2L2, HDAC7, CCN6, FOXO1, NCOA1, PDGFB, CYP2C8, PAK1, PRKDC, H2AC11, AR, TYK2, NUF2, TERT, RAD54L, GCM2, DNMT3A, YAP1, NOTCH3, SAMD9, B2M, ANKRD26, FGF6, NOP10, CHD4, PAX7, BCL3, TMPRSS2, TPM3, NTRK1, PRSS1, PIK3CG, NT5C2, KMT5A, REST, SRP54, MYOD1, GABRA6, PRF1, EMSY, SH2D1A, MECOM, RAD51D, IKZF3, LMO1, EFL1, RBM10, RRAS2, MGA, TRAF5, POLH, DDX41, TERF2IP, SESN3, ERCC2, PTEN, MLH3, NCSTN, MAX, NR4A3, H3C4, ETV1, PMAIP1, EWSR1, CTNNB1, CCNQ, RANBP2, TCF7L2, CTRC, NF1, MAP2K4, EGFL7, AFF4, TLX3, KMT2C, SOX17, TAF1, ASXL2, SUFU, BCL7A, RB1, GRIN2A, PPM1D, BRIP1, HNF1B, IRF8, DIS3L2, PDGFRB, DUX4, EXT1, KRAS, ELF3, SETD2, ARAF, NFIB, BTG2, IGF2, PIK3R3, PPP6C, CDKN1B, MITF, COP1, PIK3R1, FBXW7, EPHA7, POLQ, MST1R, FANCL, RAD50, RUNX1, NKX2-1, FGFR1, IDH1, CSDE1, PRKAR1A, PDE4D, TRAF7, PIK3CA, ELOC, FH, KMT2D, HRAS, SMC1A, IGF1, H2BC17, NSD2, RHEB, XPA, SMAD2, NUP93, RARA, BUB1, UBR5, CBFB, EIF4A2, KDM5A, H3C14, MUTYH, PDPK1, FANCI, BRCA2, RAF1, ELL, MC1R, HSD3B1, FGF19, H2AC16, KDM6A, PRDM1, SLC25A11, DNMT1, SRSF2, CBL, SSX4, PIK3C3, ELF4, CD276, BBC3, MLLT10, HGF, PGR, SAMD9L, NAB2, MTAP, GSK3B, SLX4, TRIP13, BAP1, ZNF217, SS18, RICTOR, FLT3, COL6A3, STAT5B, SF3B1, CSF3R, TBX3, CAMTA1, FBXO11, SDHAF2, ALOX12B, H3C13, PRKN, P2RY8, TGFBR1, IKBKB, NUP214, CD74, HMGA1, GNA11, PPARG, BCL2, DUSP22, TCL1A, CUL3, XPC, CSF1R, CNTRL, EGLN2, ABL1, BCL6, MAPK1, CIC, HEY1, PLCG2, PTP4A1, H3C6, PNRC1, HAVCR2, SOS1, CACNA1D, NCOR2, MAP2K1, KEAP1, ZNF703, MAFB, HLA-B, DDIT3, H3-4, PHOX2B, PIK3C2G, USP8, ARID5B, ETV6, CBFA2T3, SUZ12, MAPKAP1, FGF14, DNAJB1, AXIN2, EPHB1, STAT5A, NFE2L2, USP9X, VEGFA, MAGI2, ERCC5, RAC1, FOXP1, MST1, ERBB4, ARID1A, XIAP, TRAF3, WRN, AXIN1, TGFBR2, MALT1, PLCG1, QKI, SMARCA4, CDK8, MBD4, ITK, SESN1, EGFR, ZFHX3, H3-5, SGK1, EXT2, HNF1A, CD58, VHL, EPCAM, CD22, H3C12, POT1, DLST, PLK2, LYN, TFEB, CD44, ACVRL1, CDKN1A, KIT, FAT1, CLTC, H1-4, MDM2, ELP1, TEK, VPS45, CALR, TEC, KLF4, FANCG, FUBP1, HOXB13, TAF15, CDC73, PTPRS, CLTCL1, PRKCI, RFWD3, MYCL, UBE2T, FLT1, RABL3, PMS2, SOX10, SPRED1, RYBP, TRAF2, SMO, GATA2, ZBTB2, TNFRSF14, VTCN1, TSC1, ETV4, GNAS, BIRC3, MLH1, SPEN, ID3, ETV5, SOX9, ERCC6, XRCC2, ATP4A, ATRIP, HABP2, KAT6A, BCORL1, SYK, POLD1, MDC1, CDH1, SDHD, MLLT1, JAK1, ROS1, ASXL1, INPP4B, NPM1, FGFR2, XBP1, RIPK1, EPAS1, MN1, EPHA2, PTPRD, RUNX1T1, PAX3, PPP2R1A, RPS6KB2, TSHR, PTCH1, STAT3, NFATC2, H3C3, MSI1, KITLG, GDNF, MNX1, NOTCH4, NFKB2, RASA2, TAL1, YWHAE, ATF1, EIF1AX, IRF2, PRKD1, DDX3X, TMEM127, GRM3, IGF1R, ATP12A, SRC, PAK3, ZC3H7B, BTG1, DKC1, XRCC3, ARHGEF12, BCL2L1, BTK, ATR, H3C11, GID4, CREB3L2, PAX5, NHP2, E2F3, TET1, ERCC3, CSF1, SOCS1, MYC, CHD2, IRS1, PAK5, DIS3, JARID2, TLX1, MAP3K14, SPINK1, SPTA1, ZFP36L1, SESN2, FHIT, BRCA1, H3C7, GATA4, EIF4E, CDKN2B, MRE11, NSD3, FANCA, KIF1B, PDGFRA, IDH2, TPM4, U2AF1, HIF1A, LEF1, EED, AURKB, CREBBP, INPP4A, SH2B3, G6PC3, NKX3-1, GALNT12, KMT2A, PATZ1, IKBKE, TP63, NTHL1, LRP1B, DNMT3B, CYLD, HOXA11, PCBP1, PDK1, PARN, SNCAIP, FANCE, ANKRD11, YES1, RECQL4, ERBB3, FUS, RAB35, DDR2, HDAC1, ARHGAP26, AKT3, PBRM1, MYH11, NCOA3, NEGR1, DICER1, CARM1, FOXL2, H3-3B, FOXO4, RNF139, KDR, CITED2, MCL1, MEF2B, ERCC1, BCR, RPS20, SPOP, NUP98, GATA3, SHOC2, PRKCD, BCL9, CCND1, FEV, IRAK1, SSX2, PTPN11, ARFRP1, HSP90AB1, ERCC4, DUSP4, CXCR4, ERF, IRS2, NSUN2, TBL1XR1, NRAS, BCL11B, MSH2, SMC3, NCOR1, PIK3C2B, CEBPA, RRAS, AXL, NSD1, CDKN2C, TRIM28, GATA1, MAP3K13, TP53BP1, GATA6, FGF10, RAD51B, NCOA2, PALB2, TET2, RET, ALK, CARS1, ABRAXAS1, GFI1, CDKN2A, ETNK1, PHF6, MED12, RAD21, RHOA, CREB3L1, DNM2, CDK12, CDC42, CIITA, LATS2, CCND3, SHQ1, RTEL1, PPP4R2, ACVR1, MSH3, TAP1, FANCB, ATIC, WRAP53, FGFR3, DNAJC21, APC, FOXO3, FANCM, GEN1, RBM15, SRP72, SETDB1, RAD51C, CCND2, NOTCH1, LATS1, CTLA4, FANCC, ZRSR2, CREB1, SMAD4, CHEK2, CCNE1, RAD52, MEN1, CD70, CDK6, BARD1, IL10, HLA-A, STK11, GPR161, POLE, GNA12, NF2, FAT3, CUX1, FANCF, PRKCB, TSPAN31, STAT4, MAP3K1, FLI1, BLM, PRDM14, IRF4, FGF23, TINF2, FLCN, SEC23B, RNASEL, ERG, PIK3CD, CTNNA1, SMARCD1, ACVR1B, HAX1, AMER1, ARID1B, SMAD3, PAK2, TOP2A, RIT1, TENT5C, RPS6KA3, BMPR1A, MAPK3, CYSLTR2, TFE3, CD79B, IPMK, KMT2B, MAP2K2, PDCD1LG2, RPS6KA4, PIK3CB, SDHA, RXRA, NTRK2, GLI1, GPC3, MTOR, SMARCB1, INPPL1, H3C10, PSMB6, EP300, GNAQ, RELA, ICOSLG, NBN, MPL, LCK, H2BC12, HSP90AA1, H3-3A, CDKN1C, DDB2, RASA1, ABL2, CRLF2, PRCC, ERRFI1, H1-3, KEL, RNF43
Column: pone.0356762.s004.xlsx-Universe_All_Genes-Gene_Symbol

Genes (280): CREBBP, ERBB3, MAPKAP1, PAX3, CREB1, PRKDC, PPP2R1A, NF1, BTK, PDGFRA, ARFRP1, BUB1, INSR, AURKB, ARID2, NCSTN, CARM1, XRCC3, DICER1, MBD4, ANKRD26, CIC, PAK1, FGFR2, EXT1, BBC3, NSD3, PRF1, NUP98, CACNA1D, RINT1, SLX4, HABP2, KDM6A, FBXO11, CDH1, MYC, TBL1XR1, MAP3K13, PIK3CA, NTRK1, USP9X, CAMTA1, DUSP22, KIF1B, ABL2, POLE, FLT4, SF3B1, ATR, ATP12A, TRAF2, PGR, KDR, NUP93, MGA, EGFR, PLCG2, FAT1, FANCD2, GFI1, ROS1, FH, CD58, SMYD3, DDR2, FLT3, TCF12, FOXP1, ZNF217, SLIT2, CASP8, MST1, USP8, RELA, ABL1, NSUN2, TP53BP1, NCOR2, FAS, CSMD3, CD276, ELP1, COL1A1, SHQ1, HAVCR2, ERCC2, STK40, RAD54L, CD22, TBX3, ASPSCR1, ARID1B, SPRED1, WRN, EPHB1, POLH, RAB35, ARHGEF12, CHD4, EXO1, PREX2, CTNNA1, MDM4, SMARCA2, CBL, MET, BCL9, PRKN, NCOA2, MSH3, FGF14, TSC1, IRAK1, NCOR1, AKT1, TRAF7, PDK1, MEN1, PRKCB, KAT6A, NUP214, PIK3C3, KIT, HMGA1, SUFU, EPAS1, MAGI2, GNB1, FAM111B, MAP2K1, PLCG1, REL, MTOR, TYK2, NUTM1, CD70, BCL7A, STK11, RECQL4, DLST, SETDB1, E2F3, PIK3CG, KDM5C, PLK2, ABCB1, BIRC3, ALK, NOTCH2, CNTRL, RAD51, LEF1, ERCC1, ATRIP, ZC3H7B, CLTC, PAX5, HDAC7, SBDS, SRP72, ACVRL1, PIK3C2G, POLQ, TP53, KMT2B, WAS, CSF1, CEBPA, FANCB, MSR1, RUNX1, PATZ1, SMC1A, RECQL, PHOX2B, BCL3, PIK3CD, TFG, H2BC12, GRIN2A, CDC73, H3-4, ARID1A, TP63, RPS6KA3, PPP6C, TRIM28, NUTM2A, ATRX, IGF1R, SMARCA4, TFE3, LRP1B, GATA3, TRAF3, CYLD, STAG2, KLF4, TLX1, SMO, MNX1, PTPRD, STAT6, DOT1L, CCND1, NFATC2, COP1, BUB1B, KDM5A, LZTR1, COL6A3, EIF4A2, SOX17, PHF6, RET, MED12, EPHA5, AXIN2, RB1, IL10, ATM, KMT2A, PDGFB, FAT3, GCM2, TMPRSS2, ZRSR2, FLCN, ANKRD11, CASR, PIK3C2B, ERCC6, BCL6, MAPK1, HDAC4, IRF8, KMT2C, FHIT, TSC2, GATA2, ERCC4, RTEL1, ZFHX3, UBR5, SSX1, ABRAXAS1, EWSR1, IGF2, JARID2, DDX3X, PAK2, LATS2, IKBKB, SMARCD1, TAF1, MALT1, RAD51B, NCOA3, ERBB4, AR, MC1R, RABL3, DUX4, SPTA1, DKC1, PDGFRB, NOTCH3, SH2D1A, PTPRS, NOTCH1, SOS2, MLLT10, MLLT3, IRS1, SDHA, BCOR, TEK, FLT1, FOXO1
Column: pone.0356762.s005.xlsx-P1-Gene

Genes (290): FGF14, USP6, EFL1, PHOX2B, GLI1, CREB3L2, LZTR1, UPF1, CLTCL1, LCK, BCL6, DNM2, CD79A, RANBP2, TSC2, STAT5A, PAX5, ANKRD26, KMT2D, ARHGAP26, KMT2A, APC, CASR, NUP214, SMARCD1, NOTCH3, KIF1B, MEF2B, DDR2, GEN1, PAX7, KLF4, RAD21, BCL2L1, RTEL1, CUX1, CCND3, STAG2, CTCF, SMAD2, HDAC4, JAK2, KDM6A, TCF7L2, MSH6, DTX1, IGF1R, SMC1A, MAX, SRC, CAMTA1, KDM5C, INPP4A, AR, ROS1, CSMD3, FGFR3, FANCE, SDHAF2, PIK3CD, NTRK3, ERCC2, ETV5, SESN2, AXL, TBX3, ARID1B, EP300, ID3, PALB2, CLTC, SAMD9, MAPKAP1, PMS1, EPCAM, NCOR1, RECQL, FAT1, RFWD3, BRCA1, RINT1, ABL2, CBL, BTK, CDC73, ATM, AXIN1, TYK2, XIAP, NF2, FHIT, VPS45, FLT1, H2BC12, TAF1, FLI1, ANKRD11, FGF3, PIK3C2G, TRAF3, SLX4, FANCB, PPP6C, GNAS, CHEK2, ELF3, TMPRSS2, RIPK1, DNMT1, PDGFRB, NFKB2, NCOA3, CHEK1, FGFR2, FH, PLCG2, NOTCH1, DDX41, IRF4, PDE4D, STAT3, XPC, ATP4A, DUX4, FOXP1, ASPSCR1, MSH2, PATZ1, HDAC1, CTNNA1, PRKAR1A, RAD51B, LEF1, RAF1, TCF12, WT1, CDH1, AGO2, PTPRT, PAK1, POLQ, COP1, H2AC11, RECQL4, ETV1, DNMT3A, CD74, ERCC1, PTPRS, NPM1, DUSP22, INSR, CACNA1D, BCOR, ABCB1, TGFBR1, CSDE1, BCL9, FLCN, HLA-A, NOTCH2, ARAF, ESR1, ATIC, EPHA2, ELL, PBRM1, RET, ZRSR2, TP63, ACVRL1, MYB, FANCD2, IRS1, COL6A3, ARHGEF12, FEV, RAD52, MAPK3, PRKCD, SEC23B, XBP1, RNASEL, CENPA, RASAL1, LRP1B, LATS2, FANCI, STAT6, NTRK1, GALNT14, WAS, SMYD3, PTPN11, IRAK1, BCL3, ATR, GNA11, BIRC3, ZFHX3, CEP57, MYOD1, DNMT3B, MAP3K13, FUS, GCM2, DIS3, SPTA1, CIITA, MAP2K4, TFE3, PLCG1, USP9X, KAT6A, NSUN2, RPS6KA3, ARHGAP35, CCND1, COL1A1, GALNT12, H3C1, MTOR, VTCN1, SYK, RPTOR, NCOR2, PTPRD, TRAF5, MST1, CHD2, RXRA, CCND2, SF3B1, NUTM2A, NT5C2, KMT2B, AURKB, SLIT2, TRIP13, RB1, MAP2K1, CD58, RPS6KB2, ELP1, MSI2, JARID2, KDR, EIF4E, MSI1, NF1, PRDM14, DEK, SETD2, EED, GATA6, POLE, MUTYH, CUL3, CSF1R, KMT2C, DKC1, PGR, EXT2, PAK3, RAD51, PRKDC, TRIM28, HAX1, SESN3, MSR1, PRKCB, CARD11, SETDB1, FLT4, PDGFRA, TP53, SUFU, KITLG, BCR, MLLT10, MBD4, POLD1, ZC3H7B, MED12, TCF3, KDM5A, MAP3K1, PREX2, ALOX12B, PTCH1
Column: pone.0356762.s005.xlsx-P2-Gene

Genes (299): MAML3, NBN, POLE, UBR5, EGFR, CLTC, FGFR3, CDK8, CDC73, VHL, AFF4, FEV, PPP6C, SOX9, BCOR, BRIP1, RELA, ETNK1, WAS, NF1, FOXO1, YAP1, WRN, IRAK1, MAP2, JAK3, CNTRL, BCL7A, FAM111B, FANCE, MST1, RASA1, MDH2, KMT2C, KIF1B, PSMB6, FAT3, EPCAM, FAT1, JAK2, PTPN2, NSD3, EWSR1, BRAF, CHEK1, BCL2, TFE3, DNMT3A, FGFR4, SDHAF2, JAZF1, CSMD3, CD70, PAK5, SMO, SPTA1, CYP2C8, SMYD3, ROS1, RASAL1, RET, DNM2, JAK1, NT5C2, IRS1, MTOR, MSR1, H3C2, CDC42, SSX1, CHD2, IRF8, ARID1B, KMT2D, SMAD4, KMT2A, PTPRS, FUS, PRKDC, MAX, STAT4, KEAP1, RPS6KA4, RPS6KB2, CTCF, DROSHA, COL6A3, FLT3, NF2, SMARCA2, EPAS1, SUFU, MED12, CAMTA1, ZRSR2, NUTM2A, XIAP, PTP4A1, ARAF, PDGFRB, IKBKE, CREB1, CCND1, ABL1, ERBB3, ATP4A, CACNA1D, PDGFB, SMARCA4, NSD2, MDM4, XPC, COP1, FGF3, EZH1, HAVCR2, ARHGEF12, KDM5C, LRP1B, SMARCD1, PAX5, EXO1, ERCC2, NTRK3, NUP214, STK40, KLLN, BIRC3, PTPRD, SLIT2, BTK, TP63, VPS45, CBFA2T3, GNAQ, NEGR1, CREB3L1, DNMT1, CCNE1, EIF4E, AKT2, RNF43, AR, TCL1A, GATA3, RECQL4, MAP3K1, SDHB, PDGFRA, ABRAXAS1, ALOX12B, KDR, GEN1, BARD1, NCOA3, MECOM, KDM6A, EED, BRCA1, PCBP1, TMEM127, ARHGAP26, KMT2B, CD276, MN1, TCF12, FOXP1, PAK1, UPF1, CHD4, TOP1, INSR, MNX1, IGF1, KIT, CARM1, NOTCH1, PREX2, SETD2, GCM2, ETV1, ESR1, LMO1, MYCN, TAF1, GALNT12, SESN2, APC, MALT1, H3-4, PPARG, FLT4, MAP3K14, INPPL1, ERCC6, CUL3, IGF2, TNFAIP3, KNSTRN, MLH1, CASP8, ERCC4, TOP2A, USP9X, XRCC3, SDHA, ARID5B, TMPRSS2, PIK3C3, PLCG1, PLCG2, TCF7L2, RTEL1, RPTOR, PAX3, KAT6A, FANCB, PRKN, RXRA, LZTR1, RRAS2, NFKB2, PTPRT, SPEN, GABRA6, ATR, SAMD9L, VEGFA, BUB1, MUTYH, JAGN1, LATS2, ANKRD11, USP6, RAD51B, NUP93, AXIN1, DUSP22, IKBKB, HDAC4, MAPKAP1, FANCA, HEY1, RAF1, MET, ATM, BUB1B, SRC, BLM, MC1R, ZFHX3, STAT3, TET1, CREBBP, SPRED1, SMAD2, FOXO4, WT1, TSC2, DDX3X, GSK3B, ELP1, RAB35, PIK3CG, ACVR1, DICER1, DKC1, TP53, PRDM14, CD79B, PIK3R1, SBDS, RAD51D, USP8, STAG2, CENPA, BCL2L11, MEF2B, NSD1, NCOR2, DOT1L, BCL9, JARID2, CSF1R, GLI1, GNA11, LEF1, FLT1, MBD4, ATRIP, XPA, HNF1A, SOS1, SMAD3, MTAP, POLQ, TGFBR1, HMGA1, NCOR1
Column: pone.0356762.s005.xlsx-P3-Gene

Genes (266): MST1, MAML3, MDM4, NUTM2A, NUF2, MAP2K2, TAF1, RAD51B, ATRX, ASXL1, GLI1, KMT2C, FLT1, MAPKAP1, UBE2T, TCF7L2, NF1, ROS1, BLM, HDAC7, TRAF5, STAT6, PAK2, JAGN1, XPC, NF2, DDR2, FANCE, TFG, IKBKE, PTPRT, BCL6, TSC2, RXRA, USP6, IGF1, RPTOR, GATA3, H2AC17, APC, CEBPA, EFL1, MAPK3, RPS6KA3, NFIX, IGF1R, ABL2, CTCF, LZTR1, SDHA, PDE4D, SMYD3, SMO, IRS1, PLCG1, IFNGR1, LMO2, RAF1, HDAC4, NSD3, STAG2, ATM, STAT5B, FANCA, ELP1, FANCD2, BRCA1, SDHC, RB1, DEK, SMC1A, CCND3, AKT2, BCORL1, SLIT2, CLTC, DICER1, NCSTN, ZRSR2, EGLN2, NCOR2, CDC73, FOXP1, SETD2, SSX1, BRD4, PIK3C3, E2F3, SRP54, DKC1, TERF2IP, RICTOR, TET1, SPEN, BCR, CYSLTR2, KMT2A, DNMT1, NUP93, ASPSCR1, PDGFRB, PPM1D, RNASEL, MYCL, NEGR1, DUSP22, PRKDC, CNTRL, ZFHX3, MAP3K1, CSMD3, AKT1, ITK, MAPK1, MBD4, PIK3C2B, BIRC3, LRP1B, PRKCD, MET, INSR, LCK, RAD51C, ARHGEF12, MED12, SGK1, RECQL4, PTPRS, IDH2, MAP2, TMPRSS2, ATRIP, FLT4, ERCC6, IRF8, RAD52, FAT3, MUTYH, ARID1B, TNFRSF17, TPM3, UBR5, CD44, PHF6, SRC, FGF10, PAK3, COL6A3, RFWD3, WT1, BCL3, ABCB1, CREBBP, NCOR1, KIF1B, FLCN, PPP6C, IGF2, ATR, DNM2, LATS2, RINT1, FUS, MAP3K14, TRAF7, PLCG2, JARID2, PIK3R1, FGFR2, HMGA1, TP63, ARHGAP26, TRIM28, TCF3, TFE3, STK40, DIS3L2, RASA2, NTRK1, PRKN, ERG, GNA12, PRKCI, STK11, HAVCR2, PMS2, ESR1, GALNT12, PAK1, PAX5, CHD4, SESN3, STAT3, CAMTA1, WAS, PPP2R1A, MGA, RABL3, SLX4, PTPRD, NCOA1, CARD11, TSC1, AR, EPAS1, CARM1, AXIN2, KMT2B, BCL2L11, GABRA6, PREX2, EXT2, MYB, PTCH1, CD276, TEK, NFKB2, POLE, BCOR, HGF, GCM2, KMT2D, USP9X, ARAF, SHQ1, SOS2, AGO2, MSH3, FH, EPHA2, DCUN1D1, PIM1, RARA, FAT1, IRS2, FANCB, SEC23B, NSUN2, NOTCH1, FAS, ID3, XRCC3, AXL, MECOM, NOTCH2, INPPL1, BTK, KDM5C, TP53BP1, CASR, DDX3X, ANKRD11, CCND1, COP1, SPTA1, SAMD9, CIITA, CHD2, JAK1, TCF12, IL10, NTRK2, MAD2L2, TRAF2, ABL1, PTCH2
Column: pone.0356762.s005.xlsx-P4-Gene

Genes (324): MEF2B, RTEL1, AXIN2, PAK5, ARID1B, COL6A3, ERF, MLLT10, KIT, KMT2C, ATP4A, NCOR2, EXO1, POLH, WT1, MALT1, NUP214, DNAJC21, SPOP, MYB, RASAL1, PIK3C2G, FLT3, STAT3, IKZF1, PTP4A1, CCND1, ATM, ETNK1, ERCC1, CBFA2T3, PIK3CD, INPP4A, EZH2, CEBPA, CSF1R, H2AC11, WRAP53, NF1, PMAIP1, JAK2, BRD4, SRP54, TRAF2, MECOM, MTOR, EED, BRCA2, KDM6A, POLE, FGFR3, FUBP1, DNMT1, NOP10, KDR, ABL2, ZRSR2, ATR, NFE2L2, RECQL, VTCN1, ESR1, BIRC3, TEK, PRKAR1A, LATS2, PDGFRB, STAT6, ATRX, PIK3CB, NOTCH1, CD22, CD79A, NOTCH2, DKC1, RHBDF2, IKBKB, NUP93, TFE3, PLK2, NT5C2, RECQL4, TEC, PTCH1, MSI2, PAK3, BBC3, FLI1, TGFBR1, ETV1, PTPN2, CARD11, HDAC4, H2BC11, PIK3CA, POLD1, ZFHX3, KIF1B, PHF6, AKT1, MAML3, SPTA1, CLTCL1, PAX5, NOTCH3, NCOR1, IRF4, SMO, CSDE1, PIK3C3, SLX4, MTAP, KITLG, SETD2, CALR, CDK8, H2BC12, EGFR, FH, MAP2K4, MYD88, EPHB1, NF2, ALOX12B, RNASEL, TP63, PIK3CG, GFI1, CCNE1, PML, NPM1, FANCD2, LATS1, CDC73, MSH2, RHEB, RASA1, IRAK1, PTPRT, ETV4, BTK, SMYD3, JARID2, SESN3, DIS3L2, XIAP, MAP2, KEAP1, CIITA, JAZF1, LMO2, NTRK1, DOT1L, ANKRD26, DDR2, MUTYH, RAC1, CCND3, TP53BP1, DDB2, SDHA, NTRK3, MAPKAP1, POLQ, PPP6C, USP9X, PBRM1, PRKCI, COL1A1, EPHA3, RPS6KA3, TAF1, IDH2, TCF12, BLM, ALK, CLTC, BCOR, PDK1, EWSR1, KDM5C, RAD51B, NFIX, BCL6, AXL, SDHC, ASXL1, GATA3, JAK3, H2AC17, MAP3K13, SGK1, GRM3, MAP3K1, CD276, ARAF, DDX41, STAG2, RAD21, NSD3, PTPRS, BUB1, AR, SEC23B, MLLT1, ASPSCR1, ERCC6, MAPK1, H3C8, VHL, FLT4, PMS2, PIK3R1, FANCA, CUX1, ATRIP, RFWD3, RBM10, GATA2, SSX1, ERCC2, FBXW7, ABRAXAS1, IKZF3, STK40, PLCG2, DDX3X, SOX17, KMT2B, MST1, DICER1, MSH3, IRS1, PRKN, ARID2, BARD1, HEY1, RB1, SAMD9, DCUN1D1, DUSP22, ASXL2, NEGR1, IRF8, SESN2, RASA2, DEK, BCL3, MRE11, NCOA2, AXIN1, GNAS, CREB3L1, TNFAIP3, GNA13, MYCN, CSMD3, RET, CDKN1C, PRKDC, CASP8, RAC2, EBF1, PLCG1, MAP3K14, FLT1, PDE4D, RAD52, IKBKE, HLA-B, EPHA2, CAMTA1, HSP90AA1, GPS2, TET2, H1-3, PRSS8, NFIB, CD44, FAT1, PRKCD, EPAS1, SLIT2, PAX7, HDAC7, PTCH2, NBN, SETBP1, PRF1, CHD4, CUL3, HDAC1, HMGA1, LRP1B, HLA-A, NUP98, ELP1, IGF1, PMS1, SBDS, TYK2, IGF1R, MED12, RAD51, PIM1, ROS1, TCF3, PRCC, SS18, DROSHA, LZTR1, LEF1, GRIN2A, UPF1, H3-5, SMC3, AKT2, EGFL7, NCOA1, RNF43, BCL2L11, EPCAM, COP1, FANCB
Column: pone.0356762.s005.xlsx-P5-Gene

Paper: PMC13502651 (part 1 of 3)
